Paper: PMC2253650
Source: Rummagene, which extracts columns of genes from supplementary tables. Genes are given as human symbols even where the study used another organism, and not in the table's order.

Column: 10689_2007_Article_9172.nxml--Associated_gene_s
Caption: hereditary cancer syndromes that feature both an increased breast and gastric cancer risk (Table **1**)  Other syndromes with familial susceptibility to breast and gastric cancersBRCA2BRCA1STK 11PTENTP53CHK2APChMSH2hMLH1hMSH6hPMS1hPMS2ATMXPAERCC3 (XPB)XPCERCC2(XPD)DDB2(XPE)ERCC4(XPF)ERCC5(XPG)POLH(XP-V)WRN
Genes (6): WRN, ATM, BRCA2, BRCA1, PTEN, APC
